Source: Rummagene, which extracts columns of genes from supplementary tables. Genes are given as human symbols even where the study used another organism, and not in the table's order.

Genes (19): HNRNPA1 SRSF1 FUS ZFP36 EIF4B ACO1 SRSF9 RBMY1A1 PABPC1 SNRPA KHDRBS3 YTHDC1 KHSRP NONO QKI MBNL1 RBMX HNRNPK SRSF10
Column: v1.xml-Table_6-RNA_Binding_Protein

Paper: PMC3855891
